Paper: PMC10696401
Source: Rummagene, which extracts columns of genes from supplementary tables. Genes are given as human symbols even where the study used another organism, and not in the table's order.

Column: mmc3.xlsx-betweenness-Supporting_Information_Data_2_related_to_Figure_3_The_list_of_proteins_impacted_by_in-silico_deletion_of_ELMO1; mmc3.xlsx-closeness-Supporting_Information_Data_2_related_to_Figure_3_The_list_of_proteins_impacted_by_in-silico_deletion_of_ELMO1
Caption: Supporting Information Data 2
Genes (205): ABCD3, ABI1, ACBD3, ADD1, ADD3, ADGRB1, ADGRL2, AFDN, AKAP12, ALDH3A2, AP3D1, APBB1, ARFGEF3, ARHGAP1, ATP1A1, ATP1B3, ATP2B1, ATP5F1C, ATP5F1D, BASP1, BRIX1, BSG, CAV1, CCL2, CDCA3, CDIPT, CFL1, CHORDC1, CKAP4, CLCN7, CLINT1, CPD, CSNK1A1, CTNND1, CTSB, CTSD, CXADR, CXCL12, DDX17, DEPDC1B, DLG1, DOCK1, DSC2, DSG2, DST, EEA1, EEF2, EFNB1, EFNB2, EFR3A, EHBP1, EIF3A, EIF3B, EIF5AL1, EMD, EPB41L2, EPB41L3, EPB41L5, EPHA2, ERBIN, ESYT1, ESYT2, EZR, FAM135A, FAM91A1, FBL, FERMT2, FLOT2, FLVCR1, GNL3, GOLGA5, HCK, HGS, HLA-A, HM13, HNRNPA0, HNRNPH1, HPS3, IL1B, IRS4, ITGA2, ITGA6, ITGB1, JAG1, JUP, KHDRBS1, LAMP1, LAMP2, LAMTOR1, LAMTOR3, LBR, LEMD3, LLGL1, LMNB1, LNPEP, LRBA, LRRC57, LRRC59, LSR, LYN, LYPLA2, MARCKS, MARCKSL1, MARK2, MATR3, MCAM, MOGS, MPP7, MPRIP, MSN, MYH10, MYL12B, MYL6, NCKAP1, NDRG1, NDUFA13, NECTIN2, NFKB1, NOD1, NOD2, NOLC1, NOTCH2, NUMB, OCLN, OSBPL8, PAK4, PALD1, PANX1, PCBP2, PGRMC2, PHACTR4, PIK3R1, PLEKHA1, PLEKHA5, PPFIBP1, PPP1CA, PRKAR2A, PTPN1, PTPN13, RAB11FIP1, RAB5A, RAB7A, RAB9A, RAC1, RAC2, RAI14, RASAL2, RBM10, RDX, RELL1, ROR2, RPN1, RPN2, SACK1B, SCAMP1, SCRIB, SEPTIN9, SLC12A2, SLC16A1, SLC1A5, SLC25A11, SLC25A3, SLC30A1, SLC38A1, SLC38A2, SLC39A10, SLC39A14, SLC3A2, SLC4A7, SLC6A15, SLC6A8, SLC7A2, SLC7A5, SNAP23, SNAP29, SNX1, SNX3, STAM, STAM2, STEAP3, STX7, SURF4, TBC1D5, TECR, TFRC, TJP1, TMEM59, TMEM87A, TMPO, TNF, TOR1AIP1, TRAF6, TUBB4B, UBB, VAMP3, VAMP7, VANGL1, VANGL2, WDR11, WDR6, YES1, YKT6, ZC3HAV1, ZDHHC5, ZFYVE16

Column: mmc3.xlsx-SPAF-Supporting_Information_Data_2_related_to_Figure_3_The_list_of_proteins_impacted_by_in-silico_deletion_of_ELMO1
Caption: Supporting Information Data 2
Genes (83): ABI1, ARHGAP1, ATP1B3, BRIX1, BSG, CAV1, CDIPT, CFL1, CKAP4, CSNK1A1, DEPDC1B, DLG1, DOCK1, DSC2, DSG2, DST, EEA1, ERBIN, FBL, FLOT2, GNL3, HCK, HGS, HLA-A, IRS4, ITGA2, ITGA6, JAG1, LAMP1, LAMP2, LAMTOR1, LAMTOR3, LLGL1, LYN, MCAM, MPP7, MYH10, MYL12B, MYL6, NCKAP1, NECTIN2, NOD1, NOD2, NOLC1, NOTCH2, NUMB, OCLN, PLEKHA1, PPP1CA, PRKAR2A, PTPN1, PTPN13, RAB11FIP1, RAB5A, RAB7A, RAB9A, RAC1, RAC2, ROR2, SCAMP1, SCRIB, SLC16A1, SLC3A2, SLC7A5, SNAP23, SNAP29, SNX1, SNX3, STAM, STAM2, STX7, TBC1D5, TFRC, TJP1, UBB, VAMP3, VAMP7, VANGL1, VANGL2, WDR6, YES1, YKT6, ZFYVE16

Column: mmc3.xlsx-all_highest-Supporting_Information_Data_2_related_to_Figure_3_The_list_of_proteins_impacted_by_in-silico_deletion_of_ELMO1
Caption: Supporting Information Data 2
Genes (31): ADGRB1, ARHGAP1, CCL2, CTSB, CTSD, CXCL12, DEPDC1B, DOCK1, EEA1, EZR, HCK, IL1B, LAMP1, LAMP2, MOGS, MSN, NCKAP1, NFKB1, NOD1, NOD2, PIK3R1, PTPN13, RAB5A, RAB9A, RAC1, RAC2, RDX, RPN1, TNF, TRAF6, YES1

Column: mmc3.xlsx-for_fig-Supporting_Information_Data_2_related_to_Figure_3_The_list_of_proteins_impacted_by_in-silico_deletion_of_ELMO1
Caption: Supporting Information Data 2
Genes (11): ADGRB1, CCL2, CXCL12, EZR, HCK, MSN, NOD1, NOD2, RDX, TNF, TRAF6

Column: mmc3.xlsx-for_fig-Unnamed_2
Caption: Supporting Information Data 2
Genes (10): DOCK1, EEA1, LAMP1, NCKAP1, NFKB1, PIK3R1, RAB5A, RAC1, RAC2, YES1
